Paper: PMC12678633
Source: Rummagene, which extracts columns of genes from supplementary tables. Genes are given as human symbols even where the study used another organism, and not in the table's order.

Column: JOA3-41-e70241.nxml-TABLE_1-Target_gene
Genes (18): ABCB11 ABCC8 ABCC9 CPT1A GANC GLP1R GPD1 INS KCNJ1 KCNJ11 KCNJ8 LRP2 PPARG RXRB SLC29A1 SLC5A1 SLC5A2 VEGFA

Column: JOA3-41-e70241-s001.docx-3-Table_S3_Detailed_information_of_SNPs_and_corresponding_effects_on_HbA1c_that_used_for_each_drug_target; JOA3-41-e70241-s001.docx-4-Table_S4_Detailed_information_of_positive_control_analysis
Genes (11): ABCB11 CPT1A GANC GLP1R GPD1 INS KCNJ1 PPARG RXRB SLC5A1 SLC5A2

Column: JOA3-41-e70241-s001.docx-5-Table_S5_Detailed_information_of_all_results_in_two-sample_MR_analysis_and_effect_scaled_by_random_blood_glucose
Genes (8): CPT1A GANC GLP1R GPD1 PPARG RXRB SLC5A1 SLC5A2

Column: JOA3-41-e70241-s001.docx-6-Table_S6_Detailed_information_of_all_sensitivity_results_in_two-sample_MR_analysis
Genes (5): GLP1R PPARG RXRB SLC5A1 SLC5A2
